Source: Rummagene, which extracts columns of genes from supplementary tables. Genes are given as human symbols even where the study used another organism, and not in the table's order.

Genes (1030): MBNL1, CCDC200, TTC21B, EFCAB10, EXOSC3, USP36, PPARGC1B, TRIM71, PABPC4, PLSCR5, CFAP69, INCA1, ADAM11, ALG8, EIF4B, AKT2, MEF2A, RNF214, PPP6R1, RHOT1, CRB2, SNIP1, EIF4EBP3, PTPN2, RAVER2, EEF2, RYR1, PTPRQ, LRCH4, PYY, TVP23C, DCSTAMP, BCL7B, MARF1, MYO3B, WDR55, DYNC2H1, ADGRV1, ACSM1, NT5E, ACOX2, ETV7, PDCD6IP, AFMID, MICA, GATA4, KIF1B, ZGLP1, MZT2A, ENOX1, POMC, EGF, FEM1A, IL36R, SPG11, PKP2, MS4A1, IGF1R, ZNF575, IAPP, ANKHD1, FBXW7, FOXP2, TNNI3K, ZMAT2, PRCP, IWS1, SEMA4B, LRRC37A2, ZNF618, KIF3C, AKAP1, ANGPTL6, TRIM22, ATOSB, PEX11G, NPIPB3, LMO4, FAH, SAXO4, VAT1, ADAM7, TDP2, CACNB4, KCNA1, RPL4, CLEC18B, ARAP1, TESC, CCNE1, C1QBP, PPP3CC, TIMMDC1, TMED7-TICAM2, BANK1, NRG4, NIPSNAP2, NUTM2E, MACROH2A1, CPD, IFNA14, ETFA, WWP1, CHD8, IFT22, INPP5B, ATR, CD82, STARD10, ZNF207, SCYL2, POLR1F, PLRG1, MYCBPAP, MAP4K4, BRINP2, SNCAIP, SLC25A23, MAML3, ERCC2, DHCR7, CHSY3, IGFL2, NPIPB12, NDUFC2-KCTD14, RNF150, PKIB, HSD11B1L, SREBF1, ZNF219, PTPRO, TMCC1, PLD3, SYT12, LEF1, LRBA, CNPY4, ANXA4, MAP3K9, REEP2, SAMD4A, CNOT1, CSMD1, TAF2, TGFB3, TTC39C, TEDC1, SLC35D2, AP1M2, GARIN2, CARD14, MCM10, OAS2, ALCAM, NSF, SOCS1, POGZ, SLC61A1, CUX1, LRMDA, GNG2, SMOC1, TRPV3, CCDC190, CGGBP1, PSPH, SORL1, AGFG2, FAM13C, FAM167A, ECH1, TMEM245, GRK5, CCDC149, COL25A1, ORC3, SFXN5, ZNF385D, ASXL2, TEP1, UBE2E3, HSH2D, CNTNAP3B, OR2A1, TSLIG3B, SMYD5, NODAL, CARM1, ETV4, ABLIM3, CEP20, GGA2, YAP1, KCNMB4, ZNF404, PPP5C, TUT1, IRX1, RAD54B, UGGT2, CCDC30, NRXN3, MRPL3, FOXN1, CCDC63, TDO2, ZNF33B, SRPK2, C1QL2, BAIAP2, SLC38A11, LIPG, NRN1, NEGR1, PPOX, TNFRSF10B, PHACTR1, HAO2, SLC12A9, SLC26A11, CKAP2, SND1, NSUN5, GUCY1A1, FAM184A, ARHGAP21, VWCE, PRR14, CS, IK, SARS2, CYP2C19, CYTH1, PCLAF, NUTM2B, PAX5, NOX5, XKR6, TMEM132A, ARHGAP27, NDUFAF6, NPIPB5, TAF5, CTDSPL2, MMP20, MUC17, EIPR1, PDE8B, SMIM38, FHL3, DEF8, MBD3L3, SYT7, ANK3, HELLS, AKR1C4, TMEM135, ILF3, ZNF681, CLSTN1, POU2F3, IL15, TMEM272, ZNF516, GBA1, ZNF675, IPO4, CABP4, ZNF761, ADAMTS7, PCCA, FUT3, SHPRH, MAP7, CHRNB4, CELA1, PRPF40A, CPNE2, DNMT3A, SLCO1A2, RNF207, IMP3, ARHGEF11, S100A4, CADM1, KLF13, ACAD10, DUOXA2, JADE2, AIG1, SIL1, PPP1R12A, BEND7, RPL36, CLN6, AP4E1, SART3, IFT57, PTPN4, DNAH17, ZNF423, ABHD17C, OR12D2, IMPA2, SENP6, ACAT1, FAM13A, NDUFS8, SCMH1, CLPP, PARP12, SEPTIN12, OR6S1, TCF4, BMP1, ACTL6B, STOM, NCOA2, SPIDR, CHRNA5, NR1I2, DERL1, ZNF654, NEK11, INO80C, BBS1, ATXN7, SNRPA1, MUC3A, SCAMP5, PIPOX, NLRP4, IQCK, RANBP3, FAM107A, KRIT1, SQLE, GABRA2, CLEC5A, TM9SF2, DNAI4, NPIPB9, OR6C68, EFCAB13, ITGAL, ATL2, MEF2C, HDAC5, KMT5B, ARHGEF4, MTURN, EHD2, CDC27, DGAT2, SHOC2, TNFSF9, SSC4D, SEC31A, CSF3R, PIK3AP1, GNAI1, CTNNA1, FOXK1, RCVRN, KRTCAP3, RNF217, CTNND1, GAB2, IARS1, OSBPL8, SAFB2, BACE1, ZNF785, MYH10, OVOL1, NUDCD3, FBXO24, LONRF1, IGFL4, SCTR, KCTD21, MRPS33, ABHD11, SLC38A6, LVRN, PTGER2, ZNF594, NPEPPS, NECTIN1, CYB5R5, ZNF888, NUP210L, FHL2, IFT74, TPP2, RASGRF1, ZNRF4, DZIP3, SLMAP, PPA2, DUSP26, LPIN1, SOCS4, CYP1A1, CYS1, GABBR1, DNMT1, EML3, FADS2, SPTBN4, TFEC, IL10RA, MAP3K7, ENKUR, HYOU1, YIPF2, SLC66A3, DMRTC2, ZNF254, USP45, PEAK1, SHCBP1L, MED6, ZIM2, BRAP, ACHE, ZNF800, PCOLCE, RFFL, RC3H2, MBD3L4, STAT2, RAB15, MRPL16, ANKRD50, CREB5, UXS1, NXPE2, HLTF, ANXA11, SLC35A4, GLYATL1, ROM1, SPANXN3, ZC3H8, ANKS3, RAC1, GSTA5, SPACA3, BIRC6, ERGIC2, POP7, CCDC61, HNRNPL, PHC1, H2AZ2, ARPC1A, GATAD2B, CCDC181, OSBPL9, MUC16, KIAA1614, ST8SIA3, CHMP7, TJP3, PPIL1, ATP2C1, CFAP52, CCDC6, HSD3B2, IRF8, GPC6, FNDC8, EPB41L3, CHD2, TMEM263, RBAK, PHGDH, SHKBP1, ZNF655, PICALM, HMBS, OMG, MGAT4C, ANGPT1, DNHD1, LNPEP, MDGA1, ABCF1, GSTP1, LRRC28, CATSPER3, ALMS1, SPATA13, NAALAD2, RNF111, WARS1, LRRK2, RDH8, OR6V1, ARHGAP26, COX6A2, ZNRF2, QTMAN, YPEL4, SNX14, TTLL3, ODF4, ALDH8A1, NT5C1B, OAS3, PDZD8, ACTG2, CTSH, ZNF763, CYTH3, ZCCHC7, SERP2, CRHBP, BIRC5, STRAP, NOL4, PAX6, SYBU, LIG3, UBQLN1, CCT6B, CRPPA, FAM81A, TPD52L1, PPP1R10, TFAP4, WSCD1, MTBP, PPP1R36, MGRN1, TTC39B, MTHFD1, M1AP, FMO1, LCE3A, TRAPPC4, SLC23A1, OR52A1, KDM4B, C1QTNF3, SNF8, POR, DLG4, DYSF, KLHL3, MAN2A1, CMKLR1, GYG1, PIP4K2A, BRAF, DCLK2, ELF2, VKORC1L1, SCHIP1, RPL5, CIB4, NUP98, TMEM123, LGALS9, RUSF1, TBC1D16, VCF1, DNAJC21, HSD17B12, FBH1, ARHGAP42, STK33, LRRC46, ITGB3BP, CLCA2, SHMT2, RPTOR, RUFY2, CSNK2A2IP, GLYATL2, TMTC4, RNF213, SEL1L3, INTS8, DDX54, KRABD2, OR51S1, ADAMTSL1, CTSG, METTL22, PPIE, SNRNP200, CBL, ARRB1, WDR25, DAB2IP, NRXN1, SLC39A14, SMURF2, TRHDE, AKAP13, RSPH6A, DROSHA, KIF6, XYLT1, FBXO38, SDK1, IFNA13, CMC1, FOLR3, GDA, IRAG2, MARK4, EMC3, SPOCK1, ROBO1, SLC3A2, MUC12, NAA16, BCAP29, RAP2A, CDIN1, PPM1A, GSN, BRK1, AIMP1, GCNT3, GINM1, ACSBG1, PURG, NRBP1, RNF146, KPNA1, KTN1, PRKD2, NR3C2, ARPC3, OR52N1, TMEM179B, CDK5RAP3, HOXC4, KIAA0408, RALYL, KRT72, CYP2J2, IFNA21, KLF17, CNGB3, MMP26, SH3GL1, RLBP1, ICAM3, SMG1, MCEE, SLTM, ZNG1F, SPG7, SDR42E2, RFX5, SH3TC2, ALDH1L2, KRAS, SHANK2, DCDC1, PRAMEF19, PARP15, TRIM37, MS4A8, HOXA9, EGFLAM, MRPS12, KLC1, MRPS18B, RHBDL3, CHN2, VEPH1, RAD51AP1, SEPTIN7, SELENOS, MYO1G, POLR3A, DTNB, CAPS, ZBTB16, SRSF5, TBCK, FSD1, SCFD1, LINS1, PEA15, OR4N5, WDR11, GNL1, PAPLN, RAB31, TMPRSS13, GANAB, SHD, MAP2K2, NMB, LRRD1, TCHHL1, DLG2, MYZAP, OXR1, RRM1, G2E3, DDIAS, USP35, CCDC112, ZNF296, LMO7, MS4A18, RBMS1, RAB27B, RBM24, ACSM2B, ITGA4, FOCAD, ARHGEF12, CYP4F8, ARMCX4, ARHGAP6, SOS1, FOLR2, TMF1, EDC3, RGSL1, MANBA, GPATCH2L, ZNF585A, BTBD1, SMPD1, SORBS1, RASGRF2, CCL16, DNAI1, SFTPD, ANKDD1A, EYA1, RSF1, PCSK9, CPLANE1, MEMO1, HLA-DRB1, IREB2, PSTPIP1, NAV2, MYO18A, SERPINB11, SEMA6B, AP5Z1, PIK3CB, NPR3, HDGFL2, KLRK1, CEP120, SMG9, TWIST1, FREM1, MDGA2, PAH, TRIM49C, OR52I1, ATXN2, COL1A1, GALNT1, NRM, ARF5, IL17B, CDADC1, TNIP3, MYOZ3, ADCY3, TNFSF13B, PROSER1, ZNF490, NAA15, SZT2, ARPC1B, ZNF638, MYO1E, GRB14, CSMD3, HERPUD2, TRAPPC14, CERKL, DMTN, PGF, GALNT13, HECTD1, DPF1, ALDOA, CPA2, DOCK1, ZNF789, ABHD2, TRIM3, SLC25A26, VDAC2, INTS3, ZDHHC17, VIRMA, VPS11, PRRT2, FRYL, OR56A4, DPP9, EXOC3L4, DOP1A, BRD8, ITGA11, NMRK2, MLXIPL, FEM1B, ZYG11B, CNOT10, SCPEP1, ARHGAP30, CD1E, PTGFR, USP24, TESPA1, ARHGEF18, ACTR6, GPD2, HINFP, NFIA, ZNF567, ATM, MYH1, CTNNA2, TANK, ZNF765, ZCCHC13, RITA1, SGTB, PIK3R4, MORF4L1, GAS2, HNRNPUL1, NSUN6, PNMA8A, WDR73, SMPD4, DMP1, SEMA5A, CNOT2, FBXL17, ZNF691, TSTD1, PLXNA4, SPDYA, TTC27, NRTN, BIRC3, AKNA, TMEM67, ERMN, CENPE, FCRL5, CREB3L1, HOMER2, LRRC20, GLP2R, RNF167, TMEM145, USP10, DDR1, STARD9, HPX, ALX1, ECHDC1, LTO1, EPS8, LOC112694756, TFPT, INSYN2A, SULF1, NR3C1, ZMIZ2, MAGI2, PLSCR1, MYO7B, CORO7-PAM16, GPHN, ERBIN, SAXO5, USP30, KLHL38, MS4A6A, CCDC179, DNAJC18, HACD4, WNT8A, CALU, TBC1D14, SLC25A52, OR52W1, USP29, CLNS1A, ODF2L, CTCF, HMG20B, COX4I1, OXTR, KHSRP, FXYD2, EFNA3, YBX1, ESRP1, OR2J2, CSTF3, MYB, CSMD2, NUDT14, ZSCAN12, PAK1, DAPL1, NUMA1, YTHDC2, PDP1, TBC1D31, NDNF, SLFN5, NID2, CFAP221, CDH6, IL5, SCAPER, PDE5A, PLAC9, SLC45A2, TAMALIN, SH2B3, THNSL1, PKP4, MTSS1, SYNM, SLC35F1, CEP164, IGFBP3, CLPTM1, USP28, LIG4, UBE2Q2, REL, CAPN13, NMRAL1, CCDC137, FLNB, NLE1, RMDN1, MGAM, DMWD, CAB39L, TRABD2A, PRXL2A, OR4K15, NEK3, MZB1, DNAJC14, BCAT1, DCAF1, PCDH9, SEZ6, BMPR1B, NLK, EIF4A3, AUH, TMC1, MTA2, POLD3, IFI44, ALDH1A1, PKD1L2, GRM8, SNUPN, MGLL, NTN1, TSSK4, SCN3A, ZNF280D, CELF5, LRRC1, ELAC2, FIGNL2, SPAST, AASS, PC, PILRA, PRDM5, NYAP1, FIP1L1, CPSF7, LINGO1, ACTL7B, CBLIF, CREBBP, RXFP3, TXN, NPHP3, FABP2, SLC12A6, HBS1L, ADAMTS4, ACER1, TCAF2, DUS3L, ZNF581, SERPINB12, EPB41L4A, PAX4, DGKH, FOXO3, MYCL, NMNAT1, CORO1A, AATF, ABRAXAS1, SLC35F4, TPK1, GFRA3, GRM4, DHRS7C, ACSM3, SLCO2B1, WDR82, FAM216A
Column: Table_5.xlsx-Sheet1-Unnamed_5
Caption: histone-crotonylation-related gene sets were significantly enriched in DNA damage abstract ( Figure 2A and **Supplementary Table S5**)  Click here for additional data file

Genes (308): PKP1, SACK1C, IL15, ATOH7, H2AC19, ADRB2, PITX2, MFRP, NAALADL2, C2CD4B, UNC5CL, SLC22A6, QPRT, SPINK13, RAB38, PHLDB3, CCDC183, EHF, FOXD4, TFPI2, SLC4A9, DAW1, MS4A4A, RSPO4, UBE2NL, AK8, ARHGAP40, CCL7, TMOD1, C1QTNF5, CMTM5, LMX1B, F2, CCDC42, MGAM, VRTN, PNLIP, NMUR2, CCL4, IL22RA1, CFTR, TGM6, ESRRB, LRRC25, HAO1, EMILIN3, PLAC1, CDH3, VWA3B, MORC1, LYVE1, MELTF, PNPLA5, LDLRAD1, IRX2, GFAP, LRAT, SYCP2L, CPZ, H2AC21, CACNA2D4, CACNA1S, SAXO5, LRRC26, CIMAP1B, LTB, DDO, SNX31, CD28, CDHR4, IRX6, KNCN, RSPH6A, KCNS3, PLEKHF1, CATSPERH, TCAP, AQP5, LCN2, MRAP, TLR7, ATP12A, REC8, JSRP1, UTY, FBXO43, PPP1R3A, TRIM63, C5AR1, WDR72, INHBC, MB, PI15, CDH19, CYP27A1, RP1, SLC10A6, ZSCAN10, NPHS2, SHISAL2A, WNT2, SPMAP2L, TMEM71, CIMAP3, MYPN, FOXD3, RNF222, OTOG, C8A, KCNMB3, DBX1, GRHL2, ARMH2, IFITM5, ATP1A4, CBY3, CDHR3, ACTG2, NPFFR2, GPX6, MGST2, MCEMP1, GPRC5A, GPR84, KRT20, MLANA, ATP6V1E2, KRT18, MYBPC1, GPR132, LIPC, TMEM273, ASB2, GDF6, ARSJ, IL17F, TMEM89, CPA5, H2AC15, FOXA1, DYRK4, TMIE, ARL11, ALOX15, GHSR, F5, CHAT, HPSE2, SIM2, MYOC, CTSK, CASS4, DRC5, FCGR2B, TSKS, MMP12, TM4SF5, PLCZ1, PPBP, DDX3Y, MUC3A, FGF1, KDM5D, NUPR1, NEUROG3, LIF, ABCC2, DAO, HOXB13, LRRC15, AK9, VSIG8, APOBEC4, CSF3, IL21R, AMDHD1, TREML1, SERPINB9, PAQR5, F12, CDH26, BSX, TEX35, SLC6A5, FCRL5, FAM186A, DUOXA1, GNRH1, CRCT1, CYP4B1, SLC25A43, TMEM139, SLC1A7, LHX4, SPACA4, CRX, MTNR1A, FAM217A, GJB1, AOAH, TFAP2B, IL17B, H2AC4, LSMEM1, PTPN20, ZIM3, COL17A1, H2BC18, CCDC63, BARX2, GDF9, IRX1, CXCL2, IL7, OSM, COMP, ANKRD7, CIMIP2A, TNNT2, SPACA9, CNGA2, AFP, MYADML2, IGFBP6, H2BC15, DNAH12, BPIFB4, TMEM235, CYP24A1, CD177, ACMSD, HMGB4, PAX4, RARRES1, TRIM15, TSSK2, EPS8L2, ANG, ADAMTSL5, HTRA4, PNPLA1, MAP3K6, BDKRB1, LRRC18, SSTR5, TEX13B, DPEP2, CDHR2, FNDC7, B3GNT3, CLEC7A, LRRC43, PTK6, SPAG17, MPL, GTSF1L, HTR1D, GLTPD2, DNAJB8, KRT14, DYDC1, CDRT4, CCNB3, TNF, DRC11, ARHGEF38, SLC38A8, CD5, BARHL1, PHOX2A, CD19, MS4A7, GPNMB, TECTB, MAP3K19, OCA2, SACK1F, ADGB, IL12A, MROH5, MADCAM1, CTXN2, CIDEB, ARL14EPL, ELF3, IFI44, TNFRSF9, CLEC4G, CFAP52, HSF5, KLRG2, C1RL, PRR15L, SIX1, ADGRF3, HRCT1, IYD, UPK3A, CFAP77, OTOR, MLPH, MAJIN, SLC5A10, UCP1, MYO1G, SLC44A4, QRFP, NTN5
Column: Table_5.xlsx-Sheet1-Unnamed_6
Caption: histone-crotonylation-related gene sets were significantly enriched in DNA damage abstract ( Figure 2A and **Supplementary Table S5**)  Click here for additional data file

Paper: PMC9353715 (part 7 of 7)
